Paper: PMC8875405
Gene lists read by software from the paper's tables and supplementary files (Rummagene). Names were converted to human gene symbols, whatever the organism studied; row order is not kept.

Column: materials-15-01513.nxml--Unnamed_0
Caption: removal efficiency (E (%)) and separation factor (SF) for both elements studied were determined (**Table 1**)  Removal efficiency and separation factor of tantalum and niobium on various MIBK-impregnated materialsC1C2C3C4S1S2S3S4S5
Genes (5): C2, C3, C4A, PSMD1, RPS5
